Paper: PMC10881158 (part 1 of 6)
Gene lists read by software from the paper's tables and supplementary files (Rummagene). Names were converted to human gene symbols, whatever the organism studied; row order is not kept.

Column: mbc-35-ar15-s003.xls-Significant_Genes-GeneID
Genes (193): ACLY, ACTL6A, AHCY, AQR, ARID1A, ARMC7, ASH2L, ATP6V1D, BAP1, BOD1L1, BRD4, BRD8, BRF2, CCNC, CCT2, CCT5, CCT6A, CCT7, CCT8, CDC16, CDK7, CDK9, CENPH, CFAP20, CHAF1B, CMIP, CMTR1, CNOT9, COASY, CPSF6, CSE1L, CTPS1, DALRD3, DBR1, DCPS, DCTN5, DDX23, DDX6, DENR, DEPDC5, DHPS, DHX35, DHX8, DIS3, DMAP1, DOHH, DPY30, DYNLL1, EED, EFTUD2, EIF2S2, EMC1, ENY2, EP400, EPC2, EXOSC2, FEN1, FOXD4L5, GAPDH, GEMIN4, GEMIN5, GEMIN6, GNE, GRWD1, GTF2IRD2, HNRNPA3, HNRNPK, HNRNPU, ING3, INIP, INTS11, INTS3, ITPK1, KANSL3, KCTD5, LSM10, LSM11, LSM3, LSM5, MACO1, MAGOH, MCTS1, MED16, MED24, MED25, MRGBP, MRPL43, MTOR, NARS1, NCBP1, NCBP2, NELFB, NELFCD, NMNAT1, NPAT, NPHP1, NSMCE4A, NUDCD1, PAICS, PAXBP1, PCNA, PHF5A, PLK4, POLR2E, POT1, PPCDC, PPCS, PPIL2, PPP1R10, PPP4C, PPP6C, PSMA2, PSMC1, PSMC6, PSMD7, PSMG3, PSMG4, PTBP1, PTPA, PUF60, RACK1, RAD51, RBBP4, RBBP5, RBM10, RBM25, RCC1, RMI1, RNF5, RNMT, RPL7L1, RPLP0, RPLP1, RPP21, RPS13, RPS25, RPS26, RTEL1, RUVBL1, RUVBL2, SAMD4B, SCAF4, SETD1A, SETDB1, SF3A2, SLC35A1, SMARCB1, SMG1, SMG5, SMG6, SMG7, SNRPD1, SNUPN, SOD1, SRSF10, SRSF11, SSU72, SUGP1, SUZ12, TAF12, TAF1B, TAF6, TBCB, TELO2, TIPRL, TONSL, TRA2B, TRNT1, TRRAP, TSC1, TSC2, TTC14, TTC27, TTI1, TXNL4A, TXNL4B, UBA5, UBA52, UBE2D3, UFC1, UFL1, UPF1, UROD, USP39, WDR82, XRCC6, XRN1, XRN2, YEATS4, YTHDF2, ZCRB1, ZNG1F, ZNHIT2

Column: mbc-35-ar15-s003.xls-Significant_Genes-Symbol
Genes (198): ACLY, ACTL6A, AHCY, ANKRD20A1, AQR, ARID1A, ARMC7, ASH2L, ATP6V1D, BAP1, BOD1L1, BRD4, BRD8, BRF2, CCNC, CCNQ, CCT2, CCT5, CCT6A, CCT7, CCT8, CDC16, CDK7, CDK9, CENPH, CHAF1B, CMIP, CMTR1, CNOT9, COASY, CPSF6, CSE1L, CTPS1, DALRD3, DBR1, DCP1A, DCPS, DCTN5, DDX23, DDX6, DENR, DEPDC5, DHPS, DHX35, DHX8, DIS3, DMAP1, DOHH, DPY30, DYNLL1, EED, EFTUD2, EIF2S2, EMC1, ENY2, EP400, EPC2, EXOSC2, FEN1, FOXD4L5, GAPDH, GEMIN4, GEMIN5, GEMIN6, GNE, GRWD1, GTF2IRD2, HNRNPA3, HNRNPK, HNRNPU, ING3, INIP, INTS11, INTS3, ITPK1, KANSL3, KCTD5, LSM10, LSM11, LSM3, LSM5, MACO1, MAGOH, MCTS1, MED16, MED24, MED25, MRGBP, MRPL43, MTOR, NARS1, NCBP1, NCBP2, NELFB, NELFCD, NMNAT1, NPAT, NPHP1, NSMCE4A, NUDCD1, PAICS, PAXBP1, PCNA, PHF5A, PLK4, POLR2E, POT1, PPCDC, PPCS, PPIL2, PPP1R10, PPP4C, PPP6C, PSMA1, PSMA2, PSMC1, PSMC6, PSMD7, PSMG3, PSMG4, PTBP1, PTPA, PUF60, RACK1, RAD51, RBBP4, RBBP5, RBM10, RBM25, RCC1, RMI1, RNF5, RNMT, RPL7L1, RPLP0, RPLP1, RPP21, RPS13, RPS25, RPS26, RPSA2, RTEL1, RUVBL1, RUVBL2, SAMD4B, SCAF4, SETD1A, SETDB1, SF3A2, SLC35A1, SMARCB1, SMG1, SMG5, SMG6, SMG7, SNRPD1, SNUPN, SOD1, SPATA31A3, SRSF10, SRSF11, SSU72, SUGP1, SUZ12, TAF12, TAF1B, TAF6, TBCB, TELO2, TIPRL, TONSL, TRA2B, TRNT1, TRRAP, TSC1, TSC2, TTC14, TTC27, TTI1, TXNL4A, TXNL4B, UBA5, UBA52, UBE2D3, UFC1, UFL1, UPF1, UROD, USP39, WDR82, XRCC6, XRN1, XRN2, YEATS4, YTHDF2, ZCRB1, ZNG1F, ZNHIT2

Column: mbc-35-ar15-s003.xls-Sig_E3-GeneID; mbc-35-ar15-s003.xls-Sig_E3-Symbol
Genes (7): CDC16, KCTD5, PHF5A, PPIL2, RNF5, RTEL1, UFL1

Column: mbc-35-ar15-s003.xls-Sig_Chaperones-GeneID; mbc-35-ar15-s003.xls-Sig_Chaperones-Symbol
Genes (8): CCT2, CCT5, CCT6A, CCT7, CCT8, RUVBL1, RUVBL2, TSC1

Column: mbc-35-ar15-s003.xls-Sig_mRNA_Decay-GeneID; mbc-35-ar15-s003.xls-Sig_mRNA_Decay-Symbol
Genes (19): CNOT9, DCPS, DIS3, EXOSC2, HNRNPU, LSM5, MAGOH, NCBP1, NCBP2, RBM10, SAMD4B, SMG1, SMG5, SMG6, SMG7, UPF1, XRN1, XRN2, YTHDF2

Column: mbc-35-ar15-s005.xls-Genes-Gene_Name
Genes (1849): ABCA2, ABCA3, ABCA5, ABCB9, ABCC10, ABRAXAS1, ABRAXAS2, ABTB1, ABTB2, ABTB3, ACP2, ACP3, ACP5, ADA, ADA2, ADAM8, ADRB2, ADRM1, AGA, AHNAK, AIRE, AKT1, AKT2, AKT3, AKTIP, ALDOB, ALG13, AMBRA1, AMFR, ANAPC1, ANAPC10, ANAPC11, ANAPC13, ANAPC15, ANAPC16, ANAPC2, ANAPC4, ANAPC5, ANAPC7, ANK3, ANKFY1, ANKIB1, ANKRD13A, ANKRD13B, ANKRD27, ANKUB1, ANPEP, ANXA11, AP1B1, AP1G1, AP1G2, AP1M1, AP1M2, AP1S1, AP1S2, AP1S3, AP3B1, AP3B2, AP3D1, AP3M1, AP3M2, AP3S1, AP3S2, AP4B1, AP4E1, AP4M1, AP4S1, AP5Z1, APOL1, AQP2, AREL1, ARF1, ARIH1, ARIH2, ARK2C, ARL8A, ARL8B, ARMC5, ARMC8, ARNT, ARRB1, ARSA, ARSB, ARSD, ARSG, ASAH1, ASB1, ASB10, ASB11, ASB12, ASB13, ASB14, ASB15, ASB16, ASB17, ASB18, ASB2, ASB3, ASB4, ASB5, ASB6, ASB7, ASB8, ASB9, ASS1, ATF4, ATF6, ATG10, ATG101, ATG12, ATG13, ATG14, ATG16L1, ATG16L2, ATG2A, ATG2B, ATG3, ATG4A, ATG4B, ATG4C, ATG4D, ATG5, ATG7, ATG9A, ATG9B, ATIC, ATP11A, ATP11C, ATP13A2, ATP5F1B, ATP6AP1, ATP6V0A1, ATP6V0A2, ATP6V0A4, ATP6V0B, ATP6V0C, ATP6V0D1, ATP6V0D2, ATP6V1A, ATP6V1B1, ATP6V1B2, ATP6V1C1, ATP6V1C2, ATP6V1D, ATP6V1E1, ATP6V1F, ATP6V1G1, ATP6V1H, ATRX, ATXN3, ATXN3L, AUP1, AZU1, BABAM2, BACH1, BACH2, BAG1, BAG3, BAG6, BAHD1, BAK1, BAP1, BARD1, BAX, BAZ1A, BAZ1B, BAZ2B, BCL10, BCL2, BCL2L1, BCL6, BCL6B, BECN1, BFAR, BID, BIN1, BIRC2, BIRC3, BIRC5, BIRC6, BIRC7, BLOC1S1, BLTP3A, BMI1, BNIP1, BNIP3, BNIP3L, BORCS5, BORCS6, BORCS7, BRAP, BRCA1, BRCC3, BRPF1, BRPF3, BRSK1, BRSK2, BTBD1, BTBD10, BTBD16, BTBD17, BTBD18, BTBD2, BTBD3, BTBD6, BTBD7, BTBD8, BTBD9, BTD, BTRC, C10orf90, CACUL1, CALCOCO1, CALCOCO2, CALCRL, CAMK1, CAMK1D, CAMK1G, CAMK2A, CAMK2B, CAMK2D, CAMK2G, CAMKK2, CAND1, CAND2, CANX, CAPN1, CAPN10, CAPN2, CAPNS1, CASP1, CASP3, CASP4, CASP8, CAT, CBL, CBLB, CBLC, CBLL1, CBLL2, CBX4, CCIN, CCKAR, CCL18, CCL2, CCL20, CCNB1IP1, CCNF, CCR2, CCZ1, CD164, CD1B, CD1D, CD1E, CD46, CD63, CD68, CD74, CDC16, CDC20, CDC23, CDC26, CDC27, CDC34, CDCA3, CDKN1A, CDKN1B, CDKN2A, CFLAR, CGRRF1, CHD4, CHD5, CHFR, CHID1, CHIT1, CHMP2B, CHMP4B, CISH, CLCN5, CLCN6, CLCN7, CLN3, CLN5, CLTA, CLTB, CLTC, CLTCL1, CLU, CNOT4, COA7, COL6A1, COMMD1, COMMD10, COMMD2, COMMD3, COMMD4, COMMD5, COMMD6, COMMD7, COMMD8, COMMD9, COP1, COPS5, COPS6, CP, CPQ, CPSF1, CPVL, CRBN, CREG1, CRHBP, CRY1, CST3, CST7, CTBS, CTNS, CTRB1, CTSA, CTSB, CTSC, CTSD, CTSE, CTSF, CTSG, CTSH, CTSK, CTSL, CTSO, CTSS, CTSV, CTSW, CTSZ, CUBN, CUEDC2, CUL1, CUL2, CUL3, CUL4A, CUL4B, CUL5, CUL7, CUL9, CX3CL1, CXCR2, CXCR4, CXXC1, CYB561A3, CYLD, DAGLB, DAPK1, DAPK2, DCAF1, DCAF10, DCAF11, DCAF12, DCAF13, DCAF15, DCAF16, DCAF17, DCAF4, DCAF5, DCAF6, DCAF7, DCAF8, DCLK1, DCLK2, DCST1, DCUN1D1, DCUN1D2, DCUN1D3, DCUN1D4, DCUN1D5, DDB1, DDB2, DDI1, DDI2, DDIT3, DEF8, DEPDC5, DIRAS3, DLC1, DNAJB1, DNAJB9, DNAJC13, DNAJC5, DNAJC6, DNASE1, DNASE2, DNASE2B, DNM2, DOC2A, DPF1, DPF2, DPF3, DPP4, DPP7, DRAM1, DRAM2, DTL, DTX1, DTX2, DTX3, DTX3L, DTX4, DZIP3, E4F1, ECE1, ECPAS, ECT2L, EDEM1, EEA1, EEF2, EEF2K, EGF, EGFR, EIF2AK2, EIF2AK3, EIF2S1, EIF3F, EIF3H, EIF4EBP1, EIF4G1, EIF5A, ELANE, ELOA, ELOB, ELOC, ENC1, ENPEP, ENPP1, ENTPD4, EPDR1, EPS15, ERBB2, ERCC8, ERN1, ERO1A, EVA1A, FADD, FAF1, FAF2, FAM20C, FAN1, FANCL, FAS, FASLG, FAU, FBH1, FBXL12, FBXL13, FBXL14, FBXL15, FBXL16, FBXL17, FBXL18, FBXL19, FBXL2, FBXL20, FBXL22, FBXL3, FBXL4, FBXL5, FBXL6, FBXL7, FBXL8, FBXO10, FBXO11, FBXO15, FBXO16, FBXO17, FBXO2, FBXO21, FBXO22, FBXO24, FBXO25, FBXO27, FBXO28, FBXO3, FBXO30, FBXO31, FBXO32, FBXO33, FBXO34, FBXO36, FBXO38, FBXO39, FBXO4, FBXO40, FBXO41, FBXO42, FBXO43, FBXO44, FBXO45, FBXO46, FBXO47, FBXO48, FBXO5, FBXO6, FBXO7, FBXO8, FBXO9, FBXW10, FBXW11, FBXW12, FBXW2, FBXW4, FBXW5, FBXW7, FBXW8, FBXW9, FEM1A, FEM1B, FEM1C, FGB, FGFR3, FKBP1A, FKBP1B, FLCN, FLOT1, FLOT2, FNBP1, FNIP1, FNIP2, FOS, FOXO1, FOXO3, FSD1L, FTH1, FUCA1, FUCA2, FYCO1, FZR1, G2E3, GAA, GABARAP, GABARAPL1, GABARAPL2, GALC, GALNS, GAN, GAPDH, GBA1, GC, GDAP2, GGA1, GGA2, GGA3, GGH, GIMAP5, GJA1, GLA, GLB1, GLMP, GM2A, GMCL1, GNA11, GNAI1, GNAI2, GNAI3, GNAQ, GNB1, GNB2, GNB4, GNPTAB, GNPTG, GNS, GOPC, GOT1, GPC3, GPLD1, GPR137, GPR137B, GPR143, GPR155, GPR75-ASB3, GRID1, GRID2, GRN, GTF2H2, GTF2H2C, GUSB, GZF1, HACE1, HARBI1, HAUS7, HCK, HDAC1, HDAC6, HECTD1, HECTD2, HECTD3, HECTD4, HECW1, HECW2, HERC1, HERC2, HERC3, HERC4, HERC5, HERC6, HERPUD1, HERPUD2, HEXA, HEXB, HGS, HGSNAT, HIC1, HIC2, HIF1A, HLA-DMA, HLA-DMB, HLA-DOA, HLA-DOB, HLA-DPA1, HLA-DPB1, HLA-DQA1, HLA-DQA2, HLA-DQB1, HLA-DQB2, HLA-DRA, HLA-DRB1, HLA-DRB5, HLTF, HPS1, HPS4, HPSE, HR, HRC, HSP90AB1, HSPA5, HSPA8, HSPB8, HUWE1, HYAL1, HYAL2, HYAL3, IBTK, IDS, IDUA, IFI30, IFITM3, IFNG, IGF2R, IKBKB, IKBKE, IKBKG, IL24, IL4I1, ILRUN, INTS12, IRF2BP1, IRF2BPL, IRGM, ISL1, ITCH, ITFG2, ITGA3, ITGA6, ITGB1, ITGB4, ITM2C, ITPR1, IVNS1ABP, JADE1, JADE2, JADE3, JOSD1, JOSD2, KAT6A, KBTBD11, KBTBD12, KBTBD13, KBTBD2, KBTBD3, KBTBD6, KBTBD7, KBTBD8, KCMF1, KCNA1, KCNA10, KCNA2, KCNA3, KCNA4, KCNA5, KCNA6, KCNA7, KCNB1, KCNB2, KCNC1, KCNC2, KCNC3, KCNC4, KCND1, KCND2, KCND3, KCNE1, KCNE2, KCNF1, KCNG1, KCNG2, KCNG3, KCNG4, KCNRG, KCNS1, KCNS2, KCNS3, KCNV1, KCNV2, KCTD1, KCTD10, KCTD11, KCTD12, KCTD13, KCTD14, KCTD15, KCTD16, KCTD17, KCTD18, KCTD19, KCTD2, KCTD20, KCTD21, KCTD3, KCTD4, KCTD5, KCTD6, KCTD7, KCTD8, KCTD9, KDM1B, KDM2A, KDM2B, KDM5B, KDM5C, KDM5D, KDM7A, KEAP1, KIAA1586, KICS2, KIF15, KIF2A, KIF5B, KLHL1, KLHL10, KLHL11, KLHL12, KLHL13, KLHL14, KLHL15, KLHL17, KLHL18, KLHL2, KLHL20, KLHL21, KLHL22, KLHL23, KLHL24, KLHL25, KLHL26, KLHL27, KLHL28, KLHL29, KLHL3, KLHL30, KLHL31, KLHL32, KLHL33, KLHL34, KLHL35, KLHL36, KLHL38, KLHL4, KLHL40, KLHL41, KLHL42, KLHL5, KLHL6, KLHL7, KLHL8, KLHL9, KMT2B, KMT2C, KMT2D, KPTN, KRTAP5-9, LAMP1, LAMP2, LAMP3, LAMTOR1, LAMTOR2, LAMTOR3, LAMTOR4, LAMTOR5, LAPTM4A, LAPTM4B, LAPTM5, LDLR, LGALS3BP, LGMN, LGR6, LHCGR, LIPA, LITAF, LMBRD1, LMO7, LMTK3, LNPEP, LNX1, LNX2, LONRF1, LONRF2, LONRF3, LPL, LPXN, LRBA, LRP1, LRP2, LRR1, LRRC41, LRSAM1, LTF, LTN1, LZTR1, M6PR, MAEA, MAN2B1, MAN2B2, MANBA, MANF, MAP1LC3A, MAP1LC3B, MAP1LC3C, MAP2K7, MAP3K1, MAPK1, MAPK3, MAPK8, MAPK8IP1, MAPK9, MARCHF1, MARCHF10, MARCHF11, MARCHF2, MARCHF3, MARCHF4, MARCHF5, MARCHF6, MARCHF7, MARCHF8, MARCHF9, MARK1, MARK2, MARK3, MARK4, MBTPS2, MCOLN1, MCOLN2, MCOLN3, MDM2, MDM4, MEAK7, MED8, MEFV, MEX3A, MEX3B, MEX3C, MEX3D, MFSD1, MFSD12, MFSD8, MGRN1, MIB1, MIB2, MID1, MID2, MINDY1, MINDY2, MINDY3, MINDY4, MINDY4B, MIOS, MKRN1, MKRN2, MKRN3, MLC1, MLLT10, MLLT6, MLST8, MMD, MMP13, MNAT1, MON1B, MPND, MPO, MSL2, MTF2, MTMR14, MTMR8, MTOR, MUC6, MUL1, MYC, MYCBP2, MYH1, MYL11, MYLIP, MYNN, MYO18A, MYO7A, MYSM1, NAAA, NACC1, NACC2, NAE1, NAF1, NAGA, NAGLU, NAGPA, NAMPT, NAPA, NAPG, NAPSA, NBR1, NCCRP1, NCKAP1, NCSTN, NDFIP1, NDFIP2, NEDD4, NEDD4L, NEMF, NEU1, NEU4, NEURL1, NEURL1B, NEURL2, NEURL4, NFE2L2, NFKB1, NFX1, NFXL1, NHLRC1, NKX2-3, NLRC4, NLRC5, NOAZFP, NOS1, NOSIP, NPC1, NPC2, NPLOC4, NPPA, NPRL2, NPRL3, NRG1, NRG2, NRG3, NSD1, NSD2, NSD3, NSF, NSFL1C, NSMCE1, NSMCE2, NSMCE3, NUAK1, NUAK2, OBI1, OCA2, OIT3, OPTN, OSTM1, OTUB1, OTUB2, OTUD1, OTUD3, OTUD4, OTUD5, OTUD6A, OTUD6B, OTUD7A, OTUD7B, OTULIN, OTULINL, P2RX4, P2RY2, P4HB, PAAF1, PAN2, PARP1, PARP11, PATZ1, PAX2, PCGF1, PCGF2, PCGF3, PCGF5, PCGF6, PCSK9, PCYOX1, PDC, PDGFRB, PDIA3, PDZRN3, PDZRN4, PEA15, PEBP4, PEDS1, PEDS1-UBE2V1, PELI1, PELI2, PELI3, PELP1, PEX10, PEX12, PEX14, PEX2, PEX3, PF4, PGAP6, PHF1, PHF10, PHF11, PHF12, PHF13, PHF14, PHF19, PHF2, PHF20, PHF20L1, PHF21A, PHF21B, PHF23, PHF3, PHF5A, PHF6, PHF7, PHF8, PHLDB2, PHRF1, PI4K2A, PIAS1, PIAS2, PIAS3, PIAS4, PIK3C3, PIK3R4, PIKFYVE, PINK1, PIP4P1, PIP4P2, PJA1, PJA2, PLA2G15, PLA2G4E, PLA2G4F, PLAA, PLB1, PLBD1, PLBD2, PLD1, PLD3, PLEKHF1, PLK3, PLK4, PLOD1, PML, PNCK, PNPLA7, POLH, POLI, POLK, POMP, PON2, PPIL2, PPP1R11, PPP1R15A, PPT1, PPT2, PRCP, PRDX6, PRF1, PRICKLE1, PRICKLE2, PRICKLE3, PRICKLE4, PRKAA1, PRKAA2, PRKAB1, PRKAR1A, PRKCD, PRKCQ, PRKN, PRPF19, PRPF8, PRSS16, PRTN3, PSAP, PSAPL1, PSEN1, PSEN2, PSMA1, PSMA2, PSMA3, PSMA4, PSMA5, PSMA6, PSMA7, PSMA8, PSMB1, PSMB10, PSMB11, PSMB2, PSMB3, PSMB4, PSMB5, PSMB6, PSMB7, PSMB8, PSMB9, PSMC1, PSMC2, PSMC3, PSMC3IP, PSMC4, PSMC5, PSMC6, PSMD1, PSMD10, PSMD11, PSMD12, PSMD13, PSMD14, PSMD2, PSMD3, PSMD4, PSMD5, PSMD6, PSMD7, PSMD8, PSMD9, PSME1, PSME2, PSME3, PSME4, PSMF1, PSMG1, PSMG2, PSMG3, PSMG4, PTEN, PTGDS, PTK6, RAB11A, RAB14, RAB1A, RAB24, RAB27A, RAB2A, RAB33B, RAB40A, RAB40AL, RAB40B, RAB40C, RAB5A, RAB5C, RAB7A, RAB9A, RAB9B, RAC1, RACK1, RAD18, RAD23A, RAD23B, RAF1, RAG1, RAMP2, RAMP3, RANBP2, RAPSN, RB1, RB1CC1, RBBP6, RBCK1, RBX1, RC3H1, RC3H2, RCBTB1, RCBTB2, RCHY1, RDH14, RELA, REV1, RFFL, RFPL1, RFPL2, RFPL3, RFPL4A, RFPL4B, RFWD3, RGS19, RHBDD1, RHEB, RHOBTB1, RHOBTB2, RHOBTB3, RILP, RING1, RLIM, RMC1, RMND5A, RMND5B, RNASE1, RNASE2, RNASE6, RNASET2, RNF10, RNF103, RNF11, RNF111, RNF112, RNF113A, RNF113B, RNF114, RNF115, RNF121, RNF122, RNF123, RNF125, RNF126, RNF128, RNF13, RNF130, RNF133, RNF135, RNF138, RNF139, RNF14, RNF141, RNF144A, RNF144B, RNF145, RNF146, RNF148, RNF149, RNF150, RNF151, RNF152, RNF157, RNF166, RNF167, RNF168, RNF169, RNF17, RNF170, RNF175, RNF180, RNF181, RNF182, RNF183, RNF185, RNF186, RNF187, RNF19A, RNF19B, RNF2, RNF20, RNF207, RNF208, RNF212, RNF212B, RNF213, RNF214, RNF215, RNF216, RNF217, RNF220, RNF222, RNF223, RNF224, RNF24, RNF25, RNF26, RNF31, RNF32, RNF34, RNF38, RNF39, RNF4, RNF40, RNF41, RNF43, RNF44, RNF5, RNF6, RNF7, RNF8, RNFT1, RNFT2, ROCK1, RPS27A, RPS6KB1, RPS6KB2, RPTOR, RRAGA, RRAGB, RRAGC, RRAGD, RSF1, RSPRY1, RTEL1, RUBCN, RUBCNL, RUFY1, SAE1, SAMTOR, SAR1A, SARS2, SCAF11, SCARB1, SCARB2, SCEL, SCPEP1, SEM1, SENP2, SERINC2, SERPINA1, SESN2, SF3B3, SFTPB, SFTPD, SGK1, SGK2, SGK3, SGSH, SH3GL2, SH3GLB1, SH3KBP1, SH3RF1, SH3RF2, SH3RF3, SHARPIN, SHKBP1, SHPRH, SIAE, SIAH1, SIAH2, SIDT2, SIK1, SIK2, SIRT1, SIRT2, SKP1, SKP2, SLC11A1, SLC11A2, SLC12A4, SLC15A1, SLC15A3, SLC15A4, SLC17A5, SLC26A11, SLC29A3, SLC2A13, SLC2A8, SLC30A2, SLC31A1, SLC35F6, SLC36A1, SLC37A3, SLC38A9, SLC44A2, SLC48A1, SLC49A4, SLC66A1, SLX4, SMCR8, SMPD1, SMPD4, SMPDL3A, SMURF1, SMURF2, SNAP23, SNAPIN, SNRK, SNX16, SOCS1, SOCS2, SOCS3, SOCS4, SOCS5, SOCS6, SOCS7, SORT1, SPACA3, SPG11, SPHK1, SPHK2, SPNS1, SPOP, SPOPL, SPPL2A, SPRTN, SPSB1, SPSB2, SPSB3, SPSB4, SQSTM1, SRC, SRGN, ST13, STAM, STAM2, STAMBP, STAMBPL1, STARD3, STARD3NL, STK11, STK11IP, STK33, STK36, STS, STUB1, STX17, STX3, STX7, STX8, STXBP2, SULT1C2, SUMF1, SUPT20H, SYT7, SYTL3, SYTL4, SYVN1, SZT2, TAB2, TAB3, TAX1BP1, TBK1, TCAF1, TCAF2, TCIRG1, TFE3, TFEB, THBS1, THOC5, TIAL1, TLR3, TLR7, TLR9, TM9SF1, TMBIM1, TMEM106B, TMEM127, TMEM129, TMEM175, TMEM192, TMEM63A, TMEM74, TMEM9, TMEM92, TMEM97, TMUB1, TMUB2, TNFAIP1, TNFAIP3, TNFRSF25, TNFSF10, TNIP1, TNIP2, TNIP3, TOM1, TOM1L1, TOPORS, TP53, TP53INP2, TP63, TP73, TPCN1, TPCN2, TPP1, TPR, TRAF2, TRAF3, TRAF3IP2, TRAF4, TRAF5, TRAF6, TRAF7, TRAIP, TRIM10, TRIM11, TRIM13, TRIM14, TRIM15, TRIM16, TRIM17, TRIM2, TRIM21, TRIM22, TRIM23, TRIM24, TRIM25, TRIM26, TRIM27, TRIM28, TRIM29, TRIM3, TRIM31, TRIM32, TRIM33, TRIM34, TRIM35, TRIM36, TRIM37, TRIM38, TRIM39, TRIM4, TRIM40, TRIM41, TRIM42, TRIM43, TRIM45, TRIM46, TRIM47, TRIM48, TRIM49, TRIM49B, TRIM49C, TRIM5, TRIM50, TRIM51, TRIM52, TRIM54, TRIM55, TRIM56, TRIM58, TRIM59, TRIM6, TRIM6-TRIM34, TRIM60, TRIM61, TRIM62, TRIM63, TRIM64, TRIM64B, TRIM64C, TRIM65, TRIM67, TRIM68, TRIM69, TRIM7, TRIM71, TRIM72, TRIM73, TRIM74, TRIM77, TRIM8, TRIM9, TRIML1, TRIML2, TRIP10, TRIP12, TRPC4AP, TSC1, TSC2, TSG101, TSPAN1, TSPAN8, TTC3, TULP4, TUSC1, TXNDC5, TYR, UBA1, UBA2, UBA3, UBA5, UBA52, UBA6, UBA7, UBAC1, UBAC2, UBAP1, UBAP2, UBE2A, UBE2B, UBE2C, UBE2D1, UBE2D2, UBE2D3, UBE2D4, UBE2E1, UBE2E2, UBE2E3, UBE2F, UBE2G1, UBE2G2, UBE2H, UBE2I, UBE2J1, UBE2J2, UBE2K, UBE2L3, UBE2L6, UBE2M, UBE2N, UBE2NL, UBE2O, UBE2Q1, UBE2Q2, UBE2QL1, UBE2R2, UBE2S, UBE2T, UBE2U, UBE2V1, UBE2V2, UBE2W, UBE2Z, UBE3A, UBE3B, UBE3C, UBE3D, UBE4A, UBE4B, UBFD1, UBL4A, UBL5, UBLCP1, UBOX5, UBQLN1, UBQLN2, UBR1, UBR2, UBR3, UBR4, UBR5, UBR7, UBTD1, UBTD2, UBXN1, UBXN11, UBXN2A, UBXN2B, UBXN7, UCHL1, UCHL3, UCHL5, UCK2, UEVLD, UFC1, UFD1, UFL1, UHRF2, UIMC1, ULK1, ULK2, ULK3, UNC13D, UNC93B1, UNK, UNKL, USP1, USP10, USP11, USP12, USP13, USP14, USP15, USP16, USP17L10, USP17L11, USP17L12, USP17L13, USP17L15, USP17L17, USP17L18, USP17L19, USP17L2, USP17L20, USP17L21, USP17L22, USP17L23, USP17L24, USP17L25, USP17L26, USP17L27, USP17L28, USP17L29, USP17L30, USP17L5, USP18, USP19, USP2, USP20, USP21, USP22, USP24, USP25, USP26, USP27X, USP28, USP29, USP3, USP30, USP31, USP32, USP33, USP34, USP35, USP36, USP37, USP38, USP39, USP4, USP40, USP42, USP43, USP44, USP45, USP46, USP47, USP48, USP49, USP5, USP50, USP51, USP53, USP54, USP6, USP7, USP8, USP9X, USP9Y, USPL1, UVRAG, VAMP3, VAMP4, VAMP7, VAMP8, VASN, VCP, VCPIP1, VEGFA, VHL, VMA21, VMA22, VMP1, VPS11, VPS16, VPS18, VPS28, VPS33A, VPS33B, VPS35, VPS36, VPS39, VPS41, VPS4B, VPS8, WDFY3, WDR11, WDR24, WDR41, WDR45, WDR45B, WDR48, WDR59, WDSUB1, WDTC1, WIPI1, WIPI2, WRNIP1, WSB1, WSB2, WWP1, WWP2, XIAP, YOD1, ZBED1, ZBTB1, ZBTB10, ZBTB11, ZBTB12, ZBTB16, ZBTB17, ZBTB18, ZBTB2, ZBTB20, ZBTB21, ZBTB22, ZBTB24, ZBTB25, ZBTB26, ZBTB3, ZBTB32, ZBTB33, ZBTB34, ZBTB35, ZBTB37, ZBTB38, ZBTB39, ZBTB4, ZBTB40, ZBTB41, ZBTB42, ZBTB43, ZBTB44, ZBTB45, ZBTB46, ZBTB47, ZBTB48, ZBTB49, ZBTB5, ZBTB6, ZBTB7A, ZBTB7B, ZBTB7C, ZBTB8A, ZBTB9, ZC3HC1, ZFAND3, ZFAND4, ZFAND5, ZFAND6, ZFP91, ZFPL1, ZFTRAF1, ZFYVE1, ZFYVE19, ZFYVE26, ZMIZ1, ZMIZ2, ZMYND11, ZNF185, ZNF280B, ZNF451, ZNF547, ZNF592, ZNF598, ZNRF1, ZNRF2, ZNRF3, ZNRF4, ZRANB1, ZSWIM2, ZUP1
